Paper: PMC11118358
Source: Rummagene, which extracts columns of genes from supplementary tables. Genes are given as human symbols even where the study used another organism, and not in the table's order.

Column: nihpp-2024.05.14.594255v1.nxml-Table_2-n; media-1.xlsx-Suppl_Table_2-Unnamed_0
Genes (38): UGT1A1, UGT1A9, UGT1A6, STS, UGT1A3, UGT1A4, CYP3A7, CYP4F2, UGT2B10, AADAC, UGT2B17, CYP2E1, UGT2B7, CYP2C9, UGT2A3, CYP2C18, FMO5, FMO4, CYP2A6, CYP2C8, CYP4A11, UGT2A1, CYP3A5, FMO3, CYP2D6, CYP1A2, CYP2C19, FMO1, UGT2B4, CES1, CYP2B6, CYP1A1, CYP3A4, CES2, MGST1, MGST2, UGT2B15, CES3

Column: nihpp-2024.05.14.594255v1.nxml-Table_3-Protein_ID
Genes (42): ERMP1, UGT2A1, GSTO1, CYP4F11, CYP7B1, UGT1A3, CYB5A, P4HB, ATP2A2, CYP2B6, PDIA5, POR, CYP4A11, CYP2C9, HSP90B1, ERLEC1, HMOX1, PDIA6, CYP2E1, AADAC, HSPA5, UGT2B7, UGT1A6, FMO3, ERO1A, H6PD, UGT2B15, MGST1, HERPUD1, ERAP2, CYP1A2, FMO5, CYP2C8, CYP2J2, CYP1A1, HSPA9, PDIA4, VCP, UGT1A4, MGST3, UGT1A9, UGT2B10

Column: media-1.xlsx-Suppl_Table_1-Unnamed_1
Genes (74): CYP4F2, PDIA6, UGT1A6, POR, UGT2B4, CYP2C19, CYP2C9, HERPUD1, UGT1A9, UGT2A3, ERO1B, CYP1A2, ERP29, ERMP1, P4HB, UGT2B7, CYP1A1, CYP20A1, PDIA3, CYP4F3, ATP2A2, CYB5A, MGST1, PDIA5, GSTO1, ERO1A, CYP2C8, PGRMC1, CYP4A22, H6PD, UGT2B10, CYP51A1, VCP, FMO1, HMOX2, STS, UGT1A1, MGST2, CYP2E1, FMO4, UGT2A1, CYP4F12, CYP2C18, PGRMC2, CANX, MGST3, CYP4F11, UGT2B15, ERAP2, CYP3A5, AADAC, GSTP1, CYP27A1, CYP2B6, CYP4V2, CYP4A11, HSPA9, PDIA4, UGT1A3, CYP2J2, CYP3A4, CYP2A6, CYP2D6, FMO3, CES3, UGT2B17, UGT1A4, HSPA5, FMO5, HMOX1, MTTP, CES2, CYP7B1, ERLEC1
